Paper: PMC12650227
Gene lists read by software from the paper's tables and supplementary files (Rummagene). Names were converted to human gene symbols, whatever the organism studied; row order is not kept.

Column: biomimetics-10-00760.nxml-Table_2-Function
Genes (10): ATP5PF, F10, F11, F12, F2, F3, F5, F7, F8, F9
